Gene lists read by software from the paper's tables and supplementary files (Rummagene). Names were converted to human gene symbols, whatever the organism studied; row order is not kept.

Genes (7): ABL1, ALK, ATM, CDH1, EGFR, ERBB4, FGFR1
Column: cureus-0015-00000039818.pdf-1-Unnamed_0; cureus-0015-00000039818.pdf-2-Unnamed_0

Genes (8): FGFR2, FLT3, HNF1A, IDH1, JAK3, KIT, MET, MPL
Column: cureus-0015-00000039818.pdf-1-Unnamed_2; cureus-0015-00000039818.pdf-2-Unnamed_2

Genes (8): NOTCH1, NRAS, PIK3CA, PTEN, RET, SMARCB1, STK11, VHL
Column: cureus-0015-00000039818.pdf-1-Unnamed_4; cureus-0015-00000039818.pdf-2-Unnamed_4

Genes (13): ALK, CTNNB1, FGFR2, FGFR3, HNF1A, HRAS, KDR, NRAS, PIK3CA, RAI1, SMO, SND1, TP53
Column: cureus-0015-00000039818.pdf-6-Gene_name

Genes (8): CTNNB1, FGFR3, HRAS, NRAS, RAI1, SMO, SND1, TP53
Column: cureus-0015-00000039818.pdf-7-Unnamed_1; cureus-0015-00000039818.pdf-8-Unnamed_1

Genes (5): ABL1, ALK, FGFR3, KDR, PDGFRA
Column: cureus-0015-00000039818.pdf-9-Unnamed_0; cureus-0015-00000039818.pdf-10-Unnamed_0; cureus-0015-00000039818.pdf-13-Unnamed_1; cureus-0015-00000039818.pdf-14-Unnamed_1

Genes (8): AKT1, CSDE1, ERBB2, FBXL18, KDR, PIK3CA, PTPN11, SND1
Column: cureus-0015-00000039818.pdf-11-Unnamed_0; cureus-0015-00000039818.pdf-12-Unnamed_0; cureus-0015-00000039818.pdf-15-Unnamed_1; cureus-0015-00000039818.pdf-16-Unnamed_1

Paper: PMC10233511
